Paper: PMC4338284
Source: Rummagene, which extracts columns of genes from supplementary tables. Genes are given as human symbols even where the study used another organism, and not in the table's order.

Column: pone.0118132.s016.docx-0-
Caption: [17] to our data set and were able to identify some similar gene expressions (**S8 Table**)  Gene expressions comparison between peripheral airway epithelial cells and large airway epithelial cells.(DOCX)  Click here for additional data file
Genes (13): TUSC2, IDUA, DFFA, B4GALT1, BAD, STK17A, DIO1, INSIG1, CLCN3, CALCA, ZSCAN32, BMAL1, DST

Column: pone.0118132.s008.docx-0-Gene_symbol
Caption: with area under the curve (AUC) of 0.92, 95% CI 0.82–1.00, p<0.0001 was generated (**S8A Fig**)  Molecular Signatures in Peripheral airway Field of Cancerization.(DOCX)  Click here for additional data file
Genes (13): AMOTL2, INSIG1, PRAG1, RND3, ASCL1, DST, CHGA, NR4A2, HOMER1, CALCA, B4GALT1, CHGB, TUFT1

Column: pone.0118132.s015.docx-0-1
Caption: <0.1. Of these, 61% (23/38) were up or down regulated in the same direction (**S7 Table**)  Transcriptomic profile comparison to Kadara et al.(DOCX)  Click here for additional data file
Genes (49): GHDC, GADD45G, PLG, IDUA, ZSCAN32, ROMO1, CHGA, POLR2J, LNPK, ATP5MF, ERV3-1, SLC66A1, GLB1, BBLN, LRRC41, B4GALT1, CHCHD5, AMOTL2, ASCL1, BAD, RND3, PRAG1, CALCA, COX18, DFFA, TUSC2, TNS4, JMJD4, LDLR, VARS1, GSTA1, STK17A, AKIP1, TUFT1, AGBL5, AGPAT4, COG7, DPYD, DIO1, FERMT2, DCAF5, CHGB, BMAL1, ANKMY2, CTNS, AHR, CLCN3, PGLS, INSIG1

Column: pone.0118132.s014.docx-0-mRNA
Caption: 24 miRNAs and 67 mRNAs probes were selected after filter, producing 102 miRNA-mRNA pairings (**S6 Table**)  Integrative negatively correlated mRNA-miRNA pairings base on TargetScan.(DOCX)  Click here for additional data file
Genes (67): PPP1R12B, IFRD1, DPYD, STK17B, ZFP90, MCUR1, SMG5, FAM3C, COPA, LNPK, FHL2, PARS2, CLCN3, COG7, DAG1, EMC10, DUSP4, AGPAT4, TNS4, VCPIP1, ZNF267, MEN1, CHGA, CD55, DIAPH2, USP14, DCAF7, DFFA, ASCL1, CTNS, CHCHD5, JMJD4, USP31, PLIN3, SLC66A1, MLXIP, HERPUD2, MAP6, IDH2, SACK1A, FERMT2, ST3GAL1, CD151, LDLR, HEY1, TUFT1, MRS2, FBXL18, ATP2A3, CTNNA1, PER2, EMP1, TUSC2, TBC1D24, PDE7A, B2M, INSIG1, AMOTL2, MSI2, DCAF5, PRKAR1A, TMEM70, SYNPO2, TM9SF4, GHDC, AHR, SREK1IP1

Column: pone.0118132.s009.docx-0-GeneSymbol
Caption: cells were found to be differentially expressed between lung cancer patients and smoker controls (**S1 Table**)  Differentially expressed genes with Affymetrix Gene Chip HG U133 Plus 2.0, FDR <0.1.(DOCX)  Click here for additional data file
Genes (51): ATP5MF, LNPK, SLC66A1, DCAF5, VARS1, PGLS, RND3, FERMT2, DIO1, DFFA, GHDC, INSIG1, ZSCAN32, TNS4, GSTA1, LDLR, AKIP1, AMOTL2, BMAL1, STK17A, CTNS, PRAG1, AGPAT4, GADD45G, CHCHD5, ANKMY2, LRRC41, CALCA, POLR2J, ASCL1, IDUA, GLB1, SYNPO2, PLG, B4GALT1, AHR, CLCN3, DST, JMJD4, BBLN, ERV3-1, CHGA, TUSC2, COG7, ROMO1, AGBL5, COX18, DPYD, TUFT1, BAD, CHGB
